Paper: PMC9065449
Source: Rummagene, which extracts columns of genes from supplementary tables. Genes are given as human symbols even where the study used another organism, and not in the table's order.

Column: Table_2.xlsx-sheet_1-Unnamed_1
Caption: Figures 2A, B . Detailed information about these tumor-PNM shared mutations was summarized in **Table S2**  Mutations shared in PNM and tumor samples of ESCC  Click here for additional data file
Genes (9): ANK1, CDKL5, CENPB, MFSD6L, PIEZO2, SEMA4B, SVIL, TP53, TRIM51
